Paper: PMC4394542
Gene lists read by software from the paper's tables and supplementary files (Rummagene). Names were converted to human gene symbols, whatever the organism studied; row order is not kept.

Column: ijms-16-06447.nxml--Gene
Caption: 9 μL iTaqTMUniversal SYBR Green Supermix (Bio-Rad). The qPCR primers were designed with PerlPrimer (**Table 1**)  Primer sequences and annealing temperatures for the qPCR primers used in this study. All sequences are given in 5'–3' directioncFosDusp1Egr1HPRTYwhazRpl13aBTCEGFEPGNHB-EGFEREGAREGTGFαADAM17ADAM10ADAM8MMP-1MMP-2MMP-3MMP-7MMP-9
Genes (13): ADAM10, ADAM17, ADAM8, AREG, BTC, EGF, EPGN, EREG, HPRT1, MMP2, MMP3, MMP7, MMP9
